Paper: PMC10592229
Source: Rummagene, which extracts columns of genes from supplementary tables. Genes are given as human symbols even where the study used another organism, and not in the table's order.

Column: v1.xml-Table_2-Gene
Genes (12): MSH6, RAD51D, BRCA1, NBN, MSH2, BRIP1, ATM, BRCA2, RAD51C, PALB2, CHEK2, MLH1
